Gene lists read by software from the paper's tables and supplementary files (Rummagene). Names were converted to human gene symbols, whatever the organism studied; row order is not kept.

Genes (9): ATP1B1 KCNH2 KCNJ2 KCNQ1 LITAF NDRG4 NOS1AP PLN SCN5A
Column: v1.xml-Table_1-Locus_information

Genes (5): KCNE1 KCNH2 KCNQ1 NOS1AP SCN5A
Column: v1.xml-Table_3-Locus

Genes (10): ATP1B1 KCNH2 KCNJ2 KCNQ1 LITAF NDRG4 NOS1AP PLN RNF207 SCN5A
Column: v1.xml-Table_4-Sex_specific

Paper: PMC2976045
